Gene lists read by software from the paper's tables and supplementary files (Rummagene). Names were converted to human gene symbols, whatever the organism studied; row order is not kept.

Genes (16): LIN28B, IGF2BP1, TAF15, TARDBP, RBFOX2, FUS, MOV10, ELAVL1, IGF2BP3, FMR1, SRSF1, U2AF2, DGCR8, DDX54, IGF2BP2, CSTF2T
Column: mmc2.pdf-1-IGF2BP1; mmc2.pdf-2-IGF2BP1

Paper: PMC12719196
